Paper: PMC9734180
Source: Rummagene, which extracts columns of genes from supplementary tables. Genes are given as human symbols even where the study used another organism, and not in the table's order.

Column: 41398_2022_2274_MOESM8_ESM.xlsx-Supplemental_Table_2-Supplemental_Table_2_Genes_regulated_by_TFEB_expression_are_altered_in_MAPT_p_R406W_brains
Caption: Prior studies have demonstrated that lysosomal proteins, such as TFEB, LAMP**1**  Supplemental Tables
Genes (258): RASD2 SPRING1 SLC25A40 CSTB NUFIP1 CEP250 SLC29A1 NR1D1 RPP25 ATP6V0D2 SLC26A9 WDR81 CTSA STS KIFC3 NR1D2 TRPM7 CLCN6 BLVRB NIT1 PIP4P1 TACC2 ITPKB PIP4K2C CYB5R1 ATP6V0B CCRL2 LRRC8B ZSCAN5A APBB3 ST3GAL4 MTNAP1 PCGF1 IL16 GSTO1 AVPI1 PDP2 SNX27 VPS11 RAET1E TRIM63 TBC1D14 RAB3IL1 NAGK SLC16A6 TOB1 SLC2A1 LCE2C RYBP HMOX1 LY6K SLC19A2 CD63 LINS1 SH3BP2 RREB1 GLA VEGFA GTF2H1 ZCCHC8 SPNS1 CD22 EEIG1 NAPA CTNS PPP1R13B RAD9A CHRM4 EPS8 GRAMD1B SLAMF7 PDE2A STOM BIRC3 PTP4A3 LCN8 SLC26A11 LYPD3 KCNK9 SLC25A22 SULT1C2 PLK3 MCOLN1 C1R PSG4 ADM HEY1 GSR MPHOSPH10 SLC20A1 FOLR1 ACBD3 HTRA2 RRAGC DYNLT2B FNIP2 DVL2 SFXN3 IL6R ARAP3 RGS16 PMP22 DNAJB4 PPARGC1A NAGPA SETD4 HIF1A MAP3K13 ATP6V0A1 HKDC1 WDTC1 CCDC43 UPP1 PIM1 HSPBAP1 SRRD RIGI UGDH SBNO2 CHKA UST INSIG1 LPAR5 AMPD3 PTTG1IP HLA-B ATP6V1B2 TM4SF19 CSPG4 CPA4 LYPD5 VAC14 NSMCE2 NUP50 GRN CRYAB DEXI DENND2D ASAH1 MFSD1 MYO18A TPP1 SEMA3D DCPS LAMA1 ANKRD1 RCSD1 UAP1L1 FBXO32 UCK1 CSF1R IGF2R MTMR10 SH3RF2 KCNN4 PPIF TMCC3 SLCO4A1 GIPR HK2 CFB SECTM1 KCNAB2 SERTAD2 FNBP1L PLCD1 TMEFF1 LAMB3 LDAF1 SPINK1 CLEC17A WBP2 GDF15 CTSF ICAM1 PLEKHM1 GNS SACK1G ATP6V1C1 CDKN1A ZNF57 CABLES1 CD300C SLC25A25 SPTBN1 LAMP1 VPS18 TMEM80 NOAZFP CTSB HEXA TGM5 NEU1 PTGES CTSD ESCO1 HES1 CXCL16 WIPI1 CAMKK1 JPH1 PEA15 MAFF PER3 VASN CD68 ST3GAL1 SYNJ2 HOXB9 SNX8 WHR1 CLCN7 SETDB2 C5orf24 RASGRP3 CRY1 LSS SNAI2 SCPEP1 PFKFB3 SLC25A16 STK17B UVRAG NEDD4L ALOXE3 MCCC1 BRI3 ATP6V1H C1orf54 FAM124A TOM1 CEP72 TAF4B TNFAIP3 RAB17 ATP6V0D1 TRAPPC2L TMEM38B ELOVL7 CHUK SUV39H1 GBA1 PRKAG2 TRAF5 NDRG1 ZDHHC3 GNPDA1 DUSP10 DAB2 TEAD3 CLC AHNAK2 GEM PLCXD1 EPS15L1 PSEN2 CPA2 DDI2

Column: 41398_2022_Article_2274.nxml--Gene
Caption: Prior studies have demonstrated that lysosomal proteins, such as TFEB, LAMP**1**  Lysosomal genes are differentially expressed in brains from MAPT p.R406W carriersTFEBABCB9MAN2B2SMPD1PPT2GAAARSACLCN7HYAL1GALNSTMEM92MAN2B1ABCA2HYAL2SGSHCTNSIDUANEU4GGHEPDR1PPT1ENTPD4HEXBPCYOX1ASAH1LMBRD1NEU1OSTM1SLC17A5GALCCTSCHPSEATG12ATG5ATG2AATG2BATG16L1
Genes (37): CTSC ENTPD4 TMEM92 SGSH TFEB PPT1 ARSA NEU4 ATG16L1 ATG2A GGH GALC ABCA2 EPDR1 HPSE HEXB ATG2B GALNS MAN2B1 ABCB9 CTNS PPT2 CLCN7 NEU1 IDUA HYAL2 SLC17A5 SMPD1 GAA ASAH1 HYAL1 LMBRD1 PCYOX1 ATG12 MAN2B2 OSTM1 ATG5
